Paper: PMC11004687
Source: Rummagene, which extracts columns of genes from supplementary tables. Genes are given as human symbols even where the study used another organism, and not in the table's order.

Column: mmc1.docx-1-Gene
Genes (7): ALOX5AP, CXCL12, MRAS, PHACTR1, TAF1A, WDR12, LPA
